Paper: PMC3819223
Gene lists read by software from the paper's tables and supplementary files (Rummagene). Names were converted to human gene symbols, whatever the organism studied; row order is not kept.

Column: v1.xml-Table_1-Gene_symbol
Genes (138): ACAP2, ACSL1, ADM, ALOX5AP, ALPL, AMD1, ANXA3, AQP9, ARHGDIB, ARRB2, ATP6V1A, ATP6V1B2, BACH1, BCL2A1, CAT, CCNG2, CDA, CDC123, CEBPB, CFLAR, CLEC2B, CR1, CREB1, CREB5, CSF3R, CTBS, CXCL8, CXCR1, CXCR2, DDX3X, DENND3, DENND5A, DICER1, DNAJA1, DSC2, EIF2S3, ELOVL5, EVI2A, EVI2B, FAS, FCGR2A, FCGR3B, FCGRT, FKBP1A, FPR2, FRAT2, FYB1, GABARAPL2, GDI2, GK, GK3, GNAQ, GNB2, GRB2, GSN, H3-3B, HBP1, HCAR3, ICAM3, IFIT2, IFITM1, IFITM2, IFNGR1, IGF2R, IGSF6, IL13RA1, IL1RN, ITM2B, JAK1, JUNB, LAMP2, LCP2, LILRA2, LMNB1, LYN, MBOAT7, MCL1, MXD1, NAMPT, NCF4, NDEL1, NFE2L2, NMI, NUMB, OSBPL8, OSTF1, PAK1, PAK2, PDE4B, PECAM1, PI3, PICALM, PLEK, PRKAR1A, PTPN6, PTPRC, PTPRE, QPCT, RAB1A, RAB2A, RAB31, RAC2, RAF1, RALB, RCOR1, RIPOR2, RNF13, RRAGD, S100A11, SBNO2, SCAF11, SDCBP, SEC14L1, SELL, SERPINA1, SMAD2, SNAP23, SOD2, SORL1, SOS2, SRSF1, STAT1, STAT3, STK38, STX11, STX3, TAGLN2, TGFBR2, THEMIS2, TLR1, TNFSF10, TUBA1B, UBE2D1, UBE2D3, USP9X, VNN2, YWHAZ, ZNF267

Column: v1.xml-Table_2-Gene_symbol
Genes (71): ADD3, AMD1, ANXA3, ARHGDIB, ATP6V1A, BACH1, BAZ1A, CALM1, CCNG2, CDC123, CLC, CREM, CXCR1, DEFA1, DICER1, EIF2S3, ELF1, FAS, FCGR2A, FCGR2B, FCGR3B, GK, GK3, GNAQ, GPR65, GRB2, H3-3B, HBP1, HCAR3, HIPK1, IFIT1, IFNGR1, ITM2B, JAK1, KCNJ15, LYN, MX2, NAMPT, NBN, NCF4, NCOA2, NFE2L2, OSBPL8, P2RY14, PAK2, PDE3B, PDE4B, PI3, PPP1R2, PRKACB, PRKAR1A, PTGS2, PTPN22, PTPRC, RAB1A, RAB2A, RAB5A, SDCBP, SEC14L1, SERBP1, SMAD4, SOD2, SORL1, SRPK1, STX11, TLR1, TRIM22, UBE2D1, UBE2D3, YWHAZ, ZNF217

Column: v1.xml-Table_3-Gene_symbol
Genes (5): ALPL, ARHGDIB, CLC, MXD1, TSC22D3

Column: v1.xml-Table_4-Genesymbol
Genes (7): C6orf62, CLASP2, LUC7L3, PLGLB1, TOMM34, UBE3A, ZEB2
